Paper: PMC9869610
Source: Rummagene, which extracts columns of genes from supplementary tables. Genes are given as human symbols even where the study used another organism, and not in the table's order.

Column: 12974_2022_2680_MOESM5_ESM.xlsx-ST1_Per_Gene_Analysis_Results-Unnamed_1
Caption: differentially expressed in participants with poor 90-day outcome compared to VRFC (FDR-corrected P < 0.0**5**)  Additional file 5: Table S1 A Gene expression of genes at ≤ 3 h of ischemic stroke (IS) onset that associates with 90-day outcome. 467 Genes significantly differentially expressed between Poor 90-day mRS IS Outcome and Vascular Risk Factor Control (VRFC) (FDR < 0.05, |FC|> 2). 49 Genes significantly differentially expressed between Good 90-day mRS IS Outcome and VRFC (FDR < 0.05, |FC|> 2). 709 Genes (at ≤ 3 h) significantly differentially expressed between participants with Poor 90-day mRS IS Outcome and participants with Good 90-day mRS Outcome (P < 0.05, |FC|> 1.3). 538 Genes significantly associated with 90-day NIHSS Outcome (P < 0.005) B Gene expression of genes at 5 h of IS onset that associates with 90-day outcome. 526 Genes significantly differentially expressed between Poor 90-day mRS IS Outcome and VRFC (FDR < 0.05, |FC|> 2). 100 Genes significantly differentially expressed between Good 90-day mRS IS Outcome and VRFC (FDR < 0.05, |FC|> 2). 658 Genes significantly differentially expressed between Poor 90-day mRS IS Outcome and Good 90-day mRS Outcome (P < 0.05, |FC|> 1.3). 197 Genes significantly associated with 90-day NIHSS Outcome (P < 0.005). C Gene expression of genes at 24 h of IS onset that associates with 90-day outcome. 571 Genes significantly differentially expressed between Poor 90-day mRS IS Outcome and VRFC (FDR < 0.05, |FC|> 2). 35 Genes significantly differentially expressed between Good 90-day mRS IS Outcome and VRFC (FDR < 0.05, |FC|> 2). 363 Genes significantly differentially expressed between Poor 90-day mRS IS Outcome and Good 90-day mRS IS Outcome (P < 0.05, |FC|> 1.3). 147 Genes significantly associated with 90-day NIHSS Outcome (P < 0.005). D Genes consistently differentially expressed between ischemic stroke participants with poor 90-day mRS outcome and controls over the three time-points. E Genes consistently differentially expressed between ischemic stroke participants with good 90-day mRS outcome and controls over the three time-points. F Genes consistently differentially expressed between ischemic stroke participants with poor vs. good 90-day mRS outcome over the three time-points. G Genes consistently associated with 90-day NIHSS outcome over the three time-points. Table S2 A IPA Canonical Pathway Enrichment (P < 0.05) for gene expression at ≤ 3 h of ischemic stroke (IS) onset that associates with 90-day outcome. IPA Canonical Pathway Enrichment for 467 Genes Significant to Poor 90-day mRS Outcome as compared to VRFC. IPA Canonical Pathway Enrichment for 49 Genes Significant to Good 90-day mRS Outcome as compared to VRFC. IPA Canonical Pathway Enrichment for 709 Genes Significant to Poor 90-day mRS Outcome vs. Good 90-day mRS Outcome. IPA Canonical Pathway Enrichment for 538 genes associated with 90-day NIHSS Outcome. B IPA Canonical Pathway Enrichment (P < 0.05) for gene expression at 5 h of IS onse [...]
Genes (2455): KIF1B AP1S2 CENPQ SEC62 TRIB1 FAR2 UBTF N4BP2L1 SIPA1L2 GRK6 PDCD2L LATS2 SEPTIN9 ZNF438 RGS2 SAMM50 NMD3 UNC5A PLPP1 CRYGD RFX3 PECR C19orf47 ARID4A CYP17A1 STAM2 ME3 GMIP TOMM5 FOS NIPSNAP3B ACAN BTBD19 NFX1 SLC1A3 CTPS1 TECTA GTF2A2 HTATSF1 LCN10 NLRP2 CASKIN1 MAN1A1 SH3BP2 SBNO2 CCN6 PPP1R3F CREBBP PDCD2 NUFIP2 MAFG PPP1R3B UNC79 SMIM14 SPIN3 ZNF419 DNMT3A POLR3B MLLT3 BPI DUSP7 UGGT2 ZNF823 PHLPP2 NFIX PLCG1 URM1 GRK5 CASD1 PLEKHB1 GBP5 HEMK2 FKBP8 SOBP TUBB4A PBX4 EXOC5 TMEM178A GPNMB GBP1 SAMD10 TNFRSF10A WDCP SLC41A2 BICDL1 DRC8 ITCH NDST1 NFATC2IP RUBCN GFRA4 SRRM5 SYT13 ZNF510 CACNA1I EML6 COL13A1 ZNF284 ICE2 HIC2 SUPT7L ARL6IP4 RPL35A NSD2 RASSF3 TXN UEVLD NAGPA RAB8B C8orf88 PPP1R13B ZFYVE16 SCMH1 TCF3 ATP10A PGLYRP1 CLEC10A SMC1A GEMIN6 NECAB2 LZTS3 ZNF652 ZNF329 ZNF552 ESRRG RSPH14 FTH1 ZNF420 RAB23 ADARB1 KLLN KANK3 FBXL20 TADA2A ITM2A METTL8 TUB TRIM9 LMNA SYTL3 ANAPC10 SIK3 ZNF33A COL6A1 TCOF1 RHEBL1 CAVIN3 ZNF333 LY9 TMED2 CMTM5 PRKDC ATRX SPATA7 IFT80 TDRKH ZNF880 CBFA2T2 UBE2I HIVEP3 THAP2 STX17 PAX5 BEND5 DNAI2 CFAP92 PIGZ SLC31A1 GNG7 LIME1 ASB7 CPEB2 TCAF1 SLC35F2 RHOH CCDC43 CALHM6 BAG1 CAPN15 TMEM260 GIGYF2 NBDY KMT2A LRRC41 SEPTIN6 PJA1 SMURF1 ERG28 CPSF6 CHIC2 CDK19 NUCKS1 ENTPD1 ZNF618 MBTD1 OSM FCGR2B PPARGC1B SLC7A8 BANK1 CYB561D2 TJP3 ADAM28 CNBP BCL6 APPL2 WDR3 AVL9 COL5A3 SPAG6 CALD1 NLRP14 MAP3K20 LRP10 GPS1 XPO7 STK17B PCNX2 NOCT ACOT11 MPZL2 AKAP11 DNAAF1 C9orf85 MYOF SYNPO2 PLB1 PPIL1 FBLN5 XAB2 CSGALNACT2 ALKBH2 RWDD1 CPD WDFY4 KDM4B CLK4 DHX33 ZNF225 ZNF502 HNRNPM TOR1AIP1 HAX1 HS2ST1 PBX1 CD72 PGAP1 GRAPL PLD6 FGFR1OP2 TPM3 EEF1E1 HBS1L TAOK1 NANOG FRMD4A ACVR1C TNK1 PADI3 HLA-C C2 LYL1 ANXA5 CARD11 KIF3C FBXL18 IL6ST PHTF1 SEC16B PEX26 ITPRIPL2 TENT2 CELF5 RHOA CD28 MPP3 FCRL5 RHOF CENPF GPER1 ASPH SPAG9 SRSF4 LSM5 SNTB2 ACSL4 CETP CRK MAP3K3 CLN6 XKRX AP2A1 NSUN7 KREMEN1 MRPL41 ZNF654 F8 CPEB4 IDO1 HSDL2 CD79A ZNF846 DACH1 CMC4 AARS1 OR1C1 ZNF200 ZNF565 HEXD KCTD6 FNIP1 POC1A TMEM144 EIF5B ULK2 DNAJC19 BCOR CISH RPH3A TTLL4 FOLR2 MARCHF9 PCGF5 ZNF516 CUL1 RALGPS2 DUT KLHL2 TREML4 SZT2 ALKAL2 COL8A2 CHRM4 CDKN1C NEXMIF ZSCAN12 MAOA IL1R2 PRMT1 EPSTI1 CLIP2 OLFM2 ANK3 HSPA13 FAM110C NPR2 PUS3 WASHC4 COX16 KCNMB4 SFT2D3 SIGLEC8 EPPK1 RABL6 SGCB DROSHA DSC2 PDZK1IP1 ZNF782 EZR MSN CPNE8 ZNF718 ZNF594 DOCK5 RUNDC3A ALDH18A1 NDUFA7 PTPN11 RASGRF2 TRIM4 URGCP NCAPG MUC20 SRR P2RY10 MORC2 RYR1 ALOX15B NRG1 ACOX1 SLC35D1 TPM2 MBOAT2 LRRC4 MT1M TPD52L1 EFCAB13 IFT25 CD40 ATP8A2 PLIN3 TBL1X SET AMIGO1 ABCA1 NDUFS4 SLC6A12 KCTD20 HIP1 SREK1IP1 SP1 RRP15 CHRNA10 C1GALT1C1 GABRB3 HSBP1L1 TBCE ST7L KBTBD3 MSI2 CASTOR1 TFEC GATC MAGOHB CFAP58 PLXNC1 ANKRD12 SERPINB10 UBE2L6 SOCS5 MYL9 PRAG1 YME1L1 FBLN7 TRABD2A NOLC1 ZNF263 GAL3ST4 RASGRP3 ZC3H13 NDST2 MYBPH GJB6 ITGB5 FASTKD4 METAP1D CARD14 CAMK1D SNPH ATG9B RCCD1 MEF2A PIPOX MYEF2 ADTRP LRRC17 COMMD3 MS4A1 SETD9 TTC27 CENPB SPOCK2 ATP2B4 UBA6 SVIL DOCK2 MAPK11 SLIT1 TEF NT5DC4 ASB9 TAP2 ALG9 CDK14 ICOS PATL1 ZNF100 NSUN3 SYCP2 NELFCD PPFIBP1 NUP58 C3 NAT10 CCL2 CASP8 LRRC39 ALG1 ZNF831 XPNPEP2 BATF2 ASNS TLR4 S100A12 FCGR2A GNL3L LEPR BBIP1 PFKP CAMK1 MMAA CLIC3 RNF149 PRKAR2B OLFML2A CD19 NR1D2 IL21R ZNF813 ARGLU1 CD163 TIMP3 CMTM4 RNASEH1 SLC41A1 FRY GPR146 RAB43 ZNF439 FOSL2 CXCR5 CLDN12 SYTL2 BTN1A1 ABCG1 APRT PRKACB FCER1A SLC5A1 H4C5 CEP295 ZBTB40 SNRPD1 NID1 LCK RECK KIF13A SESN3 LRRN1 TRIM5 FBXO6 ME1 PTAR1 VARS2 NF1 EXOC8 ROCK1 CLYBL ABCA5 WNT10B MOCS2 ZFP41 PAQR8 ITPRIP INPP5F ARHGEF39 CFAP97 SLC30A6 HS3ST1 TPBGL SLC25A37 DRC5 ADK GCNT1 ZNF783 PCED1B PIEZO1 PSRC1 GYG1 MYL5 ANK1 CD93 TSPYL5 KCNE5 LPP RNF213 NAIP NDUFA6 BEX5 KIDINS220 MPPED2 EXOC6 NOM1 PIGW C19orf12 WDR46 TCTN2 QSOX1 TNS1 LYSMD4 SEL1L STAB2 CRABP2 HABP4 SPMIP8 HOMER1 PCDH9 PRKAB2 MCTP2 TPD52 NBPF1 ATAD2 ACKR4 TFDP1 TC2N ZNF354B KCNG1 SLC30A5 OSBP2 CD177 IFT38 ANO5 KBTBD7 CCDC18 RABL3 ZG16B ESR1 LYRM2 COMMD10 MRAS PLIN5 ANXA1 PWP1 GADD45A FBXO21 DHODH TMC8 ZNF428 NOG LZTFL1 COPS2 ZNF385C PDE7A LHX4 LDAH CELSR3 ANKRD9 PPP1R12A LTBP1 ALOX15 FGF2 TRMT44 IPMK FAF1 ABHD12B DET1 ZNF703 ZNF503 SMYD5 SF1 OLIG2 BRD4 GTF2H5 GP5 TIAM1 CEACAM21 SLC2A3 ACTR5 C1GALT1 ZER1 BASP1 ATP11B TRIQK STEAP1B FREM3 REPS2 CAPS P4HA1 EMC10 KLF7 PHACTR1 GFRA3 PMAIP1 UBE2D4 MRPL35 BTBD8 SLC25A39 EDEM3 MYNN VNN1 TMTC2 CAVIN2 FAXDC2 CDC37L1 KDSR ZFP36L2 SLC22A9 PRRG4 CATSPER3 TMEM150C EXOG SPRY3 CEP70 TMEM63A RBBP5 NBN UMPS RPS17 LPGAT1 RCAN3 EARS2 SFTPD GPATCH4 SAR1B DSE ZNF585B RAPGEF6 CLTA AHNAK2 MIER3 HIPK3 CUL5 TMEM163 SPACA9 ULBP2 TMEM201 KLHDC10 SGO2 LPIN1 TAF3 VSTM4 MME GRAMD1B TBC1D20 DGKE ZDHHC20 SLC16A10 AKR7A2 FOXN2 SMKR1 TRIM14 CEP15 EIF3B TOR1AIP2 CPNE2 FAM222B ZNF827 AIF1L SIRT5 SFSWAP EMG1 SHMT2 DBN1 MLLT11 FAM168B HMMR C3orf62 IQGAP1 NFASC HPSE GFPT2 KDM6B CCDC34 SOX6 CFAP410 ATP8B4 METTL17 GIMAP6 ZNF493 TUBGCP5 PPP6C SELENOT CHORDC1 NADSYN1 CD44 LCE1E RGS8 NAV1 PROM1 NKAPL RP2 DBP SGK2 SPTAN1 SERTAD3 UTP4 SOX8 EXT1 SPOPL TMEM67 CLEC4D PLXNB2 METTL9 USP10 TUNAR MBIP MORC4 IMPG2 FERRY3 BBOF1 ASB1 NSG2 HDAC9 TEX29 EREG CYP2U1 SERPING1 PPM1A UBASH3A CD5 SH3PXD2B LEF1 TTC32 FNDC3B STAT5B ELOVL5 FSD1L GUCY2C SLC31A2 CUX1 LIG4 UBE2H NOP16 SLAMF1 USP43 ALG13 IGSF9B IL18RAP CCDC71L CTNNA1 TLR10 PNPLA7 MTARC2 DYRK1A LACC1 LMO7 CD3D EXTL2 ZFYVE9 AXIN2 LSMEM1 ZNF696 MAP3K2 SLC26A6 FBXL3 PRUNE2 MAP3K7CL ZNF124 WASF2 NUTF2 SYNJ2BP AGPAT3 MYO7A SCGB3A2 LUZP1 METTL5 LRRC8C CCDC146 FLT3LG ZNF260 C1orf226 TCF7 DDX60L LZTS1 KLHL8 SNRK PSMD12 DGKA ARK2N TNFSF14 RPL34 HAUS1 TSFM INSYN2B RPA2 TMEM252 HPGD LRP5 SFMBT1 POLR2E SLC16A1 LIMA1 YIPF4 CD79B HNMT ZBED11 ZBTB16 PSMD11 PLD4 FKBP1A NINL KAT2B DPY19L4 XRCC2 SPIDR IL18R1 TRPV1 PTPN9 MYL3 AIMP1 ZNF532 WWP2 RGS12 PIGL ABTB1 ADGRG3 SPTLC2 TMPRSS3 ELP2 DCAF1 DCAF10 ALOX5 MGAT4A TSKS KDF1 CDT1 TAT FXR1 LANCL3 SLFNL1 FRMD4B ODAPH MTFR1 TBC1D16 PTPN12 CALHM2 ZNF614 SENP2 CDC42 YIPF2 SASH1 CD55 LPAR6 ACTR3B PTPRC MRPS25 RUFY3 SARM1 MDM4 SEZ6L EFHC2 OGFOD3 SERBP1 HSPA14 RASA2 HS6ST1 ZEB1 CALCRL FN1 FBN2 TMEM33 RAB11FIP2 IGF2R H2AC15 MS4A6A RWDD2B DMRTC2 CDS2 PLD1 CDK6 KCNH8 IL5RA PLEKHA2 ANKRD50 GFM1 ZNF573 ENTREP1 MPP7 PTGFRN SPDYE1 SNX13 EPS15L1 MEOX1 IL18BP PHLDB2 BIRC2 PPP3CC PXDC1 QKI HORMAD1 NOP56 CSPP1 DCP2 AGBL3 PHIP TM6SF1 AVPI1 LAMP3 GRK4 CAD HTRA1 SAMD9L BRD3OS MAPK14 STX8 IL4 FGGY SLC25A25 SLC6A6 OSBPL1A GNAI3 SYT17 ZBED8L LYNX1 FAM20A PPFIA1 COA7 PPP1R12B THRA OLAH GCSH SLCO4C1 EID3 ZNF639 AMN1 MEAK7 OSBPL6 IQCK RHOBTB2 ANGEL1 TNF ATIC SOS2 KMO KIAA1958 EML2 AMPH OBSCN CCDC183 RNF146 ZNF607 RBM8A TLCD5 CCL8 CCNL1 ESPN ACP5 TSPAN2 CCDC15 NOS1AP IL1A KIAA1549 SETD6 GNAZ LYZ CA6 ZNF395 KAT6A MLC1 IRAK3 OSGEPL1 UBXN4 TRMT10A FASTKD2 TMA16 RAB2B ETNK1 PIP4K2B IVNS1ABP APPBP2 SLC4A8 RNF157 PADI2 RAI2 TFE3 TMEM161A SDAD1 SLC11A1 RNF166 LMBRD2 RFC1 SFXN2 STX16 CCAR2 DDX52 BACE2 AFG2A EGR2 GNG11 SPATC1L GBP4 APC CXCL6 PTPDC1 DUOX1 SLC49A4 PCGF3 SCFD2 LRRC18 GRB10 RBM19 PARP11 TYMS SH3BP4 ENHO SLC6A8 GRK3 USP15 BCAS4 TMEM50B AP3D1 ZFAND1 MACROH2A2 ADAM9 SEC11C SH2D3A CHST13 KCNA3 CENPV FSCN1 MDM2 DCUN1D1 MCC CYP2B6 METTL18 RIOK2 CYB561 PLXNA2 RNF10 PTER XAF1 AKAP13 ARHGAP33 ZNF551 UBE2B RRS1 MTMR3 ESF1 MYLK3 CC2D2B SUN5 DNAJC15 PFKFB2 SAMD4A HSPE1 RELL1 GOSR2 TSR1 CEP170 CCDC107 WSB1 HYCC2 OTUD4 DKC1 ZNF547 ESYT1 TP53INP2 DDB2 CDCA7 RGS5 RASEF MACROD2 HOMER2 ZNRF1 XPR1 POLR1E CD27 PARP8 SEMA6B ADAM10 ITGAX ACACB UBA5 EXOSC2 KRT72 AREL1 SNX16 DDX18 CNPY4 SLC25A34 BACH2 ARIH1 G3BP1 NPRL3 CWF19L2 MAP2K6 ATP8A1 TACO1 ARHGAP18 GLS SF3B6 GIMAP7 LMF1 GPATCH2 BCL2L1 POLD1 SORD SMIM30 ZNF84 TLCD4 MED7 DNAJA4 UQCRB CAMK4 ZBTB25 GYPC KCNIP2 SMAD2 ZCCHC10 TAPT1 PES1 NEURL1B EGLN3 HNRNPU HAUS5 PIK3IP1 CFAP53 ZNF544 LARS2 ACP6 NETO2 RAB7A SPTBN1 HACD3 MAP7D2 NARF NKTR LAG3 ANO9 DNAAF4 EP400 MPHOSPH10 DR1 SUSD3 ARHGAP24 ITIH2 CFL1 FABP4 MKLN1 RIOX2 IL1R1 NUP188 REEP3 C18orf54 TLE3 ANTXR2 HOXA3 TPRKB CNKSR1 ANXA6 ACADM IFFO1 ZMYND15 ETV5 SRSF5 ELK4 MTX3 TGS1 PIP4K2A HES1 HEATR1 FAM120C RNASE1 ATP2A3 ARG1 CHMP7 APOL6 EPHB1 RREB1 TATDN1 TTC3 MSRB2 TMEM97 SLC25A40 EPB41L3 TANC2 TMC6 GOPC TBC1D12 IDS SCN8A NAT1 TACSTD2 DNAL1 HLA-DOA PRRC2C GPRASP3 DIABLO ZNF302 SMARCA4 ZNF383 NR6A1 SYT7 TIMM9 RBM38 ZNF317 RNF217 MRNIP ACSL3 TMF1 CTLA4 SGPP2 OCIAD1 ZNF442 EPHA1 CR2 FNDC3A SP3 ZC3H12B RNF11 EPHB4 FHIT C5orf63 MGP MEX3C CYSLTR1 DDX17 ATXN2L CHIT1 SRD5A1 AURKC B3GNT2 SMC5 SRPK1 TCEAL2 WFDC8 ANKIB1 DCAF6 PTBP3 RC3H2 IL24 ZNF554 H6PD TNFAIP2 DDX11 ZNF738 SPAST MPLKIP RAB40B MAN2A1 TCP11L2 PNMA3 APH1B UBE2O KAZN ZNF467 CREB1 SLC25A15 AAK1 PTPRF PTPRJ ANXA9 CDC42SE1 TFPI DCAF8 SLC8A1 MRPL9 ATXN7L1 SYNGAP1 PHAX KIT RUNX1T1 RNF24 ODF2L SVIP SH3YL1 PDLIM2 KIF21A CRISP2 SLC6A13 SEMG1 WNK1 TAB2 ZNF563 KCNE3 TRA2A ITPR3 RAB3IP DOCK8 MAST4 EXD2 NME1 NEK2 DHTKD1 MFNG KLHL9 ZNF778 DENND2D TRIAP1 SIRPG RHOBTB3 MOV10 ELMOD2 ZNF470 DIPK1A ABHD5 BLK TSPAN18 CD209 AP1AR CLEC11A KCNJ15 CNIH4 FECH TBC1D24 MIB1 SERHL2 IGSF11 PAQR3 BCL2 CSTF2 BNIP1 LSM8 NUP50 MYBPC3 SKAP2 HIPK1 PGBD1 PINK1 CHEK1 ZDHHC14 NLRC4 LYVE1 ZFP14 ABHD11 RNASET2 SLC1A4 UBE3B GM2A KLHDC7B IKZF1 B4GALNT3 PPA1 ATF2 ZNHIT6 DNPH1 KDM4C PRDM15 TJP2 FAM120AOS PATJ MED13 NDUFAF2 UCHL3 MSL3 ARSD EBAG9 BLOC1S6 XRCC4 TNIP1 ZNF764 RPS3A MRPL47 MAN1C1 CXorf65 SCLT1 B4GALT1 HOXC4 NUP210 FAM76B SLC9D1 IRS1 CMTM6 ZNF292 EIF1 BCL7A LRPAP1 NDUFS5 CD3G PATZ1 IL1RAP NHSL2 EVI2B STAT1 RC3H1 BCAT1 TRAT1 DNAH3 ARHGAP44 ELMO1 RBM47 STK4 RAPH1 GABPB2 TNS2 CD101 POLR2K ERGIC1 CXCR6 ATN1 DSC1 DRC2 TMEM237 PRDM5 CARM1 MFN1 GEMIN4 TMEM38B CREG2 TMEM272 ATP2B1 OSBPL11 ARHGEF12 OVGP1 CD22 IFT56 VCPKMT SUPT20H ATXN7 SRGN MRPL2 LRRC28 ZNF275 FBXO31 SLC16A7 PLPP5 SENP6 RETREG1 PIP4P2 GPRC5B MARF1 CFTR NUMA1 SNU13 MCTP1 GIMAP1 MUC16 CA12 VWA5A MRC1 GNB5 BCAR3 CLEC14A GPR84 SPRED2 GIMAP5 COPS9 PALLD NID2 MCPH1 RBIS OGA SHQ1 NLRX1 DPP4 INSR MBNL1 CERT1 SUPT3H PPP4R2 PPEF1 HIPK2 PKLR CLEC4G MAP4 IL2RA MYL12A ZDHHC2 EPHX2 RPRM AGFG2 C2orf69 ROPN1L TXLNG DIPK2B VSIG10 MYH11 NAF1 ABTB3 DCAF16 LY96 PDCD11 NCOA2 HNRNPL TRAPPC13 ZHX2 IFT140 PXYLP1 RNF207 MAT2B PTP4A3 IL23A MLLT6 ZNF780A SKA2 PNPLA1 RICTOR IFITM10 VAV3 L1TD1 WDR12 NPL IFNGR1 THAP10 SLIRP RSBN1 AKAP8L SLC25A6 DNAJB14 TCF7L2 AGO3 MKNK1 ARHGDIB CINP BNC2 CHD4 ASTN2 LRRC27 NLGN2 ZNF746 MACROH2A1 FAM216A LAT ZNF385D DRC9 TBC1D30 SON CPT1A SP110 NR4A2 DNAJB9 KRR1 LETM2 RRM2 HSP90AB1 NMRK1 SRD5A3 CACUL1 OTUB2 BNIP3 SYNRG SLC18A2 MFAP3 ZNF608 EDN3 TCEA3 FAR1 EDA VLDLR ARHGEF10L PPP1R36 FGF13 RWDD3 BPNT1 THAP5 SLC15A2 UBE4B SAMSN1 FAM111B ZC3H7B APBA2 ZFX IRF5 SORCS3 NLN POU2F2 CCDC85C SLMAP RIC1 TYMP NRROS NBPF3 TTN PRKCB H1-6 PSMA2 DPH6 CDK1 ARID4B SEPTIN10 SLC7A11 HSD17B8 POP1 MAPK1 SPCS3 ANKRD24 DPM2 C1orf56 QRICH1 RASSF5 ZNF41 MTUS1 SOX4 MZB1 PPP2R2A PRMT2IP FDXACB1 PDPK1 FKBP9 ATP6V1A NOL3 CLEC5A ACTR3 MRPL50 DCAF13 RNF103 FGF8 SHISAL2A NSMCE4A PRKAA1 RABGAP1L CD1B B3GALT6 IGFBP3 GPR160 IGHMBP2 FZD3 FLNA CD74 SORBS3 DNA2 TMIE CA4 INTS6 GALNT7 ARMCX4 C2CD4C MRPS28 ZAP70 TIMM21 CHD3 ERLEC1 ZNF174 DZIP1L LYRM7 TNNC1 AFF4 NLE1 CWC27 CLUH AVIL C1orf116 ISG15 CLDN10 ZNF391 IER5L MCF2L TUBB6 INPP4B PRPH2 PRPF19 CXCL10 NAA25 CNTNAP2 PAM SAMTOR HSPA1B FXN HDAC1 MRC2 GK PCNX1 CYTH3 TLE2 ID3 CCDC7 H1-3 EEIG2 PADI4 UQCRC1 IFI35 SEPTIN8 YOD1 CCNT2 UBR5 ICA1 APOOL FAM228A MCM3 IDNK MRPL4 SLF1 ANOS1 TTLL9 H4C8 IL19 EEA1 EPHB6 IARS1 NET1 SNORC MICAL2 ORAI2 THAP6 TET3 GFI1B TSLIG3A FAM43B NMNAT2 RPRD1A NOC2L MTERF4 FHAD1 FLT3 CEP72 CD300A PLEKHG3 PRKAR1A CNOT4 OLR1 GLCCI1 UBE2J1 LSM3 NDE1 ZNF546 CENPN RNF141 BNIP3L MCAM CCR7 KIR2DL4 ABHD4 DHCR24 RAD23A RPS28 MGST1 CCNI PAPOLG NCKIPSD ARHGAP5 SOCS3 SARNP NOP58 ECHDC2 PHF20L1 CIITA WLS RNF130 TMEM165 MKKS RNASE4 CCDC141 ITPRID2 CRTAP NGDN OGFOD1 PSMA8 DIP2A OSGIN2 TTC8 MPRIP SCRG1 PEX13 PDE9A COX6C AGO4 ZBED1 CSF1R SFXN1 FAM89A CAB39 ZC4H2 CPM F12 PFAS IGFBP6 FLOT2 CPLANE1 GET4 CCDC126 SCYL2 FAM110A SIRPA RAB30 KLHL35 SLC40A1 TMEM65 RDX PPIA PUS10 ADGRD1 RELCH SLC24A3 SNRPE MON2 DRC1 GPALPP1 MARCHF1 NF2 CD6 SBK1 BNIPL ATXN7L3B NOP53 SMAD4 HCN3 TMEM121B GJA3 FUT8 CNOT11 FBXO30 STRBP BRAF HINT3 DBF4B MRPS30 SELENOI RBM33 LCOR SKIL SNX18 NFIB MRPS33 SERPINB2 HADH TACC1 SLC37A2 CEP41 FCAR XRN1 PSMG4 RUNDC3B INO80D DTL CLIP1 SMIM24 PSMC3 SPON1 GON4L MACROD1 LRG1 ABCF2 LGALSL KCNH7 NME8 GPR55 VRK3 SLC35D4 TMOD2 PURA IL12RB2 RPL31 ZNF251 SGPP1 ABLIM1 CAMSAP2 CYP1B1 HOOK1 LRBA PTEN ZYG11B CCDC142 USP34 LIN7A CCP110 SNX22 SEC31B CASP5 DNAJA3 SLC22A4 TMEM139 PRPF31 TSPYL1 INPP5D DYRK2 ZC3HC1 GMFB EPB41 FGF9 ABCB8 PIGN PRKD2 MMP9 FBXO34 TRIM45 TEX10 GSTM4 ZNF611 ARHGEF7 ATG10 KLHDC4 NUP98 VPS53 ACTR2 RTL10 SLC35F3 MAD1L1 MRPL1 OPTN DCHS1 EVL CLU SNRPA1 EDAR GATA1 ADD2 GDPGP1 HOXC8 PHAF1 GDF3 SPTB GRAMD1C TGFA FBXL16 OTUD6B ZZZ3 TUBE1 TUBB1 CCDC8 SFN IWS1 POLE2 EID1 RAD9B PRKCQ EIPR1 DAB2 ZFP82 ATF7IP2 CDC42BPB FUT5 B3GNT5 USP13 SLC37A3 NKD1 ZNF677 RIC3 RNFT2 CBL ADGRL1 HINT1 MTHFD1L MARCHF8 ERAP1 TSHZ2 MGRN1 AFF3 PRG2 NFIA TRIM58 RUNX3 RPS23 CDH1 EDNRB RNF144B TRAF1 PTCD2 DYNLT2 RBM3 ZHX1 GAREM1 ARHGAP27 TMEM107 FYCO1 TNFRSF13C CHST7 FLVCR2 USP6NL RAB5B SAXO5 TESPA1 TCN1 DDX31 MMAB ATP1B1 NUDT4 CCDC40 MCF2 UPF3B SMU1 VAPA EEF1B2 FKBP5 EXO5 APBB1IP MARVELD2 WDFY3 MRPL12 ERCC8 SLFN5 TMEM92 PLCB1 MCL1 PDE4D DENND3 MED21 F11R DNPEP TRAF7 RPS24 MYCN DNAAF11 GPBAR1 TXNDC9 SLC38A7 BOD1L1 NABP1 HAPSTR1 CEP89 CHDH KL SGMS2 FLOT1 HLA-A DNHD1 OTUD7B CDKN2B ALPK3 FCHO2 PLA2G4A PTCD3 KNOP1 SACK1D PLXDC2 PPP1R3D SLC2A6 CSNK1G1 CWF19L1 TMEM250 CYP2J2 NKIRAS1 LY6G5C AVEN SLC25A42 SOCS1 FUT1 AFDN UNC13B CLEC4E ATXN1 TPM4 CDC14B CYB5R5 UBIAD1 CORIN SART3 UFM1 CAST CIDEB ITSN1 KIF4A GRPEL2 CHPF2 CD4 BMP2K SNCA ISM1 RPL22L1 BCL11B GPR141 COIL FGD4 MGST3 ZNF117 PRL CDIP1 CADM1 OR2B6 PEX7 PPARD ZNF582 MRPL30 DNAJC3 PLEKHH3 HEATR5B TGFBR3 SH3TC1 NFYB RBMS2 LDLRAD4 ZBTB24 ZBED8 TPP2 ZNF548 CEP57 RAD17 MYLK COPA DLG1 TMEM63C LINS1 CMBL RDH13 ZP2 KDM7A RMND5A PIK3CG NDUFAF4 CPAP AGMAT RSPH3 FBXL13 SPX TMEM41A CR1 ADAM17 APOE CRYBA1 AGO2 ENOSF1 DUSP5 TTBK2 DYNLT5 ZNF101 ELL3 ASPRV1 LRGUK ZNF268 HLA-DQB1 RAPGEF2 WBP11 RECQL5 MOSPD2 NSG1 SBNO1 MTHFD1 SPINT1 GLS2 TMEM204 CTSS VANGL2 LSR CFLAR NR3C2 CCSER2 BAIAP2 CAMKK2 ATP6V1C1 DTX1 ITGB3 CBR3 B4GAT1 UBE2D1 PMCH POU6F1 PDZD8 INTS14 CECR2 TCF25 AP4S1 PPIL3 ZMYND8 KIFC2 CDIN1 PET117 NPM1 JAK2 HKDC1 MACIR SEC14L1 GAREM2 PJA2 THBS1 ELF2 ZDHHC17 SERPINA1 YTHDF3 THNSL1 DDX24 BOK PFDN6 UBE2W ZNF24 LILRA5 ZNF253 METTL16 ZNF662 SMG7 DRAP1 RALGAPA2 RAB5A ABCB9 RNF40 PDXDC1 PHF21A AP5M1 POLA1 DPF2 SEPTIN4 RGMB TNFRSF25 ZBTB10 TCAIM SNRPG SFRP2 UBXN10 RBL1 MARCHF6 IPO9 KLK7 CTNNB1 ENTPD5 TSGA10 CCR3 ADAT2 DHDH TREML1 EHD1 KHDC1 KRT73 OCIAD2 CPEB3 BMPR2 TRPM2 MLLT10 RSU1 SOFU1 MARCHF2 PEAK1 ATP2C2 ARID3A NR2E1 TZMP1 GATA2 DHRS9 ZNF287 TSKU SLC25A4 FEN1 ARHGAP26 CCNL2 TK2 GINS2 ITM2B HARS1 THEM4 SHISA4 GPCPD1 PIM2 FMNL3 SAE1 USP51 ARHGAP29 NOPCHAP1 SEMA3C WDR38 UTP15 BLZF1 MCM2 DOHH ZBTB35 ETV7 COP1 PGS1 CDC50A LCA5L FCER2 COQ2 ERICH1 COX7B NRDC AQP3 OCLN BCL11A LYPD6B RPS7 ADA DOCK4 TIMD4 ZNF77 EIF4E3 PRSS21 CREM NLRP8 SRRM2 TSPAN3 BMX ARHGEF40 ZNF568 CASP6 ANKEF1 PACSIN2 HAL HEY1 HLA-DQA1 LRRTM2 TBC1D7 HAUS2 THUMPD3 KLF1 TMEM126B SSH1 NQO2 NXT1 SLC17A9 STXBP5 GPATCH2L NEK4 ICA1L FOXC1 UVSSA MGME1 PLPP3 IKZF3 FAM120A IFNAR1 CRTC3 STAT3 PASK WTAP RFX2 BAHCC1 NAMPT EEF1AKMT2 USP42 SMPD3 SYNE1 C12orf57 OSBPL10 MMP19 MARCHF7 S1PR3 GABBR1 TF SMAP2 ZNF540 HSF5 RILPL1 NAA30 HECW2 BIRC3 MIDEAS ABHD2 PANX2 CLMN SCARF2 MS4A4A BCR CD40LG NT5C2 CACNB2 PXK ZNF697 RPS15A IPO5 RGS17 F5 GOLGA8A AARS2 RASGEF1A TXNL4A KLHDC9 MAL ZNF281 TNNI3K KSR2 GNL3 ZNF57 TMT1B NRG2 UBFD1 MAFB ACBD4 JAM2 PSAT1 G0S2 CBLN3 TXLNB ETFBKMT PARP14 PSMA4 BCCIP GAB1 PLXDC1 DBNDD1 ZNF26 TRIOBP LY6E TRAF3IP3 CLCA1 BICD1 CARD16 SUB1 UBE3A SLC9A7 TCEA2 NSUN6 FPR2 NELL2 SH3PXD2A PDE7B FBXO32 STRN3 HAPLN3 B9D1 GALNT6 ACVR1B GOSR1 DIP2C POLH SLC38A6 HGF SCAMP1 PLAGL2

Column: 12974_2022_2680_MOESM5_ESM.xlsx-ST7_Predication-Unnamed_1
Genes (7): MSRB3 CCDC157 KCNK1 HIPK2 AVPR1A RNF150 APCDD1
